Paper: PMC6527314
Gene lists read by software from the paper's tables and supplementary files (Rummagene). Names were converted to human gene symbols, whatever the organism studied; row order is not kept.

Column: NIHMS1500249-supplement-Supp_Table_1.xlsx-IPA_isoforms_detected_in_CLL-symbol
Caption: of the sample cohort resulting in 330 CLL-IPAs, derived from 306 genes (Fig. 1d, **Supplementary Table S1**)
Genes (1279): ABCA7, ABCB4, ABCC5, ABCF2, ABCG1, ABHD3, ABI1, ABL1, ACAD10, ACAP1, ACSF3, ACSL3, ACTG1, ADAT2, ADCY7, ADD1, ADK, ADSS2, AFF3, AGBL5, AGPAT5, AGTPBP1, AHI1, AHNAK, AIMP1, AKAP10, AKAP13, AKAP8, AKIRIN2, ALG13, ALOX5, AMMECR1, AMN1, ANAPC16, ANAPC5, ANAPC7, ANGEL2, ANKFY1, ANKHD1, ANKLE2, ANKRA2, ANKRD10, ANKRD11, ANKRD12, ANKRD13C, ANKRD17, ANKRD28, ANKRD44, ANO9, AP1S2, AP2B1, AP5M1, APAF1, APBB1IP, APOBEC3D, APOBEC3F, APOL3, APPBP2, APPL1, AQR, ARAF, ARFGEF1, ARFIP1, ARHGAP1, ARHGAP15, ARHGAP24, ARHGAP25, ARHGEF3, ARID1B, ARID4B, ARID5B, ARIH2, ARK2N, ARL8B, ARMC8, ARMH1, ARPP19, ARRDC5, ASAH1, ASB3, ASH1L, ASH2L, ASXL1, ATAD2B, ATAT1, ATE1, ATF2, ATF7, ATF7IP, ATF7IP2, ATG12, ATG2B, ATM, ATP2C1, ATP8A1, ATP9B, AUH, B9D2, BABAM2, BACH2, BANP, BAZ1B, BBS2, BCAP29, BCAS3, BCL11A, BCL2, BCL2L11, BCL6, BDH1, BDP1, BEND4, BFAR, BICD1, BICDL1, BIN2, BIRC6, BLK, BLNK, BLOC1S2, BLOC1S6, BLTP3B, BMP2K, BOD1L1, BPTF, BRD10, BRD4, BROX, BRWD1, BSDC1, BTAF1, BTBD1, BTBD7, BTLA, BTN2A1, BTN3A1, BTN3A2, C11orf24, C11orf58, C15orf61, C22orf39, C2orf76, C6orf62, C8orf76, CA5B, CAB39, CACUL1, CAMTA1, CANX, CAPN7, CAPRIN1, CARD11, CARD8, CASD1, CASK, CASP2, CASP8, CASZ1, CBFA2T2, CBLB, CBX3, CCAR1, CCDC159, CCDC18, CCDC191, CCDC50, CCDC59, CCDC61, CCDC66, CCDC71, CCDC88A, CCDC88C, CCDC93, CCM2, CCNC, CCND3, CCNDBP1, CCNL1, CCT4, CD200, CD37, CD40, CD44, CD55, CD58, CD83, CDC123, CDC16, CDC42, CDK13, CDK14, CDK19, CDKL1, CEBPZ, CELF2, CEMIP2, CENATAC, CENPC, CENPV, CEP104, CEP57, CEP63, CEP68, CEP85L, CEP95, CFAP36, CFAP410, CHAF1A, CHD1, CHD1L, CHD2, CHD6, CHD7, CHD9, CHIC2, CHKA, CHMP3, CHPT1, CHST11, CHST15, CIRBP, CLEC16A, CLEC2D, CLIP1, CLN5, CLNK, CLPX, CLTB, CNIH4, CNOT1, CNOT3, CNOT4, CNOT8, CNPY3, CNST, COA4, COG3, COL9A2, COMMD3, COQ4, COTL1, COX19, CRAMP1, CREBRF, CSNK1A1, CSTF3, CSTPP1, CTR9, CTSB, CTSC, CTSS, CUL1, CUL3, CUL4A, CUL5, CUTC, CUX1, CWC27, CYB561A3, CYB5R4, CYFIP2, CYLD, CYP2R1, CYP4V2, CZIB, DCAF10, DCP2, DCTN6, DDHD1, DDX17, DDX19B, DDX59, DDX60L, DEAF1, DECR1, DEF8, DELE1, DENND4A, DENND5A, DENND5B, DESI2, DGKD, DGKZ, DHPS, DHRS1, DHX15, DHX30, DHX57, DICER1, DIDO1, DIP2A, DIS3L2, DISP1, DLG1, DNAJB4, DNAJB6, DNAJC2, DNHD1, DNM1L, DOCK8, DOCK9, DOK3, DPEP2, DRC9, DYM, ECI2, EDRF1, EEF1E1, EFHC1, EFR3A, EHBP1, EHMT1, EIF2AK1, EIF2AK3, EIF2B5, EIF2D, EIF3E, EIF3H, EIF3J, EIF4ENIF1, EIF4G3, ELF2, ELMO1, ELMOD3, ELP2, ENSA, EPC1, EPC2, EPHX1, ERAP1, ERC1, ERCC1, ERO1B, ESYT2, ETNK1, ETV6, EWSR1, EXOC4, EXOC6, EXOSC10, EYA3, EZH2, FAM107B, FAM117B, FAM120B, FAM120C, FAN1, FARP2, FARS2, FBRSL1, FBXL14, FBXL17, FBXL5, FBXO10, FBXO21, FBXO28, FBXO3, FBXO33, FBXO42, FBXO46, FBXW11, FBXW2, FCHSD2, FCMR, FCRL5, FDPS, FGD3, FHIP2B, FLAD1, FLI1, FMR1, FNBP1, FNBP4, FNIP1, FNTA, FOXN3, FRMD8, FTSJ1, FUS, FXR1, G2E3, G3BP2, GAB1, GABBR1, GALNS, GALNT2, GALNT7, GANC, GART, GATD3, GBE1, GFOD2, GGNBP2, GGPS1, GIT2, GLCCI1, GLMN, GLS, GLYR1, GMFB, GMIP, GNPAT, GNPTAB, GOLGA3, GOLPH3, GOLPH3L, GON7, GOPC, GOSR1, GPATCH8, GPCPD1, GPR132, GRK3, GRK6, GSAP, GSDMB, GSK3B, GTF2E2, GTF2H1, GTF3C2, H2AZ2, H6PD, HADH, HADHB, HAPSTR1, HAT1, HBP1, HBS1L, HDAC1, HDHD2, HEATR5B, HECTD2, HELQ, HELZ, HERC1, HERC4, HERPUD1, HERPUD2, HEXA, HIVEP1, HIVEP3, HM13, HNRNPC, HNRNPL, HOOK3, HP1BP3, HPS1, HS1BP3, HS3ST1, HSDL2, HSH2D, HSPA14, HTATIP2, HTT, HVCN1, ICE2, ICOSLG, IDE, IDS, IFIH1, IFNAR1, IFNAR2, IFNGR2, IFNLR1, IKZF1, IKZF3, IL12RB1, IL16, IL21R, ILF3, ILKAP, ILRUN, IMMP1L, IMMT, INF2, ING3, ING5, INO80D, INTS14, INTS4, INTS8, IP6K2, IPMK, IPO9, IQCN, IQGAP1, IRAG2, IREB2, IRF8, ISG20, IST1, ITGAX, ITPKB, ITPR3, ITSN2, JADE1, JAGN1, JAK1, JAK2, JMJD1C, JMJD6, KANSL1L, KARS1, KAT2B, KAT8, KDELR2, KDM1A, KDM3B, KDM4A, KDM4B, KDM4C, KDM7A, KIAA0319L, KIAA0586, KIDINS220, KIF27, KIF2A, KIZ, KLC1, KLHL18, KLHL24, KLHL28, KLHL6, KMT2A, KMT2E, KMT5B, KPNA5, KPNB1, KRABD5, KRAS, KRCC1, KYAT3, LAMP1, LAMP2, LANCL2, LARP4, LATS1, LCOR, LDAH, LEMD3, LHPP, LIG4, LMBR1L, LMBRD2, LONRF1, LPCAT1, LPXN, LRRC40, LRRFIP1, LRRFIP2, LRRK1, LRRK2, LSM14A, LTO1, LTV1, LUC7L2, LY9, LYN, LYPLA1, LYPLAL1, LYST, MAD1L1, MAGED1, MALSU1, MAN1A1, MANBA, MANBAL, MAP2K2, MAP3K14, MAP3K3, MAP3K5, MAP3K7, MAP4K5, MAPK1, MAPK14, MAPK1IP1L, MAPKBP1, MATR3, MBNL1, MBP, MCCC1, MCCC2, MCEE, MCM6, MCM9, MCPH1, MDFIC, MDH1, MDH2, ME2, MECP2, MED15, MED23, MED31, MEF2C, METTL25B, METTL3, MEX3C, MFF, MFN1, MFSD8, MGA, MGAT1, MIA3, MIB2, MICAL3, MIGA1, MIOS, MIS18BP1, MKLN1, MKNK1, MKRN1, MLLT10, MPHOSPH8, MPRIP, MRPL43, MRPL51, MRPS11, MRPS28, MRPS7, MRTFA, MRTFB, MSI2, MSL1, MSL3, MTCL2, MTHFSD, MTMR10, MTMR3, MTO1, MTPAP, MTRF1, MTRR, MTSS1, MVD, MX2, MXD3, MYO19, MYSM1, N4BP2L1, N4BP2L2, NAA16, NAA50, NAAA, NADSYN1, NAGK, NAP1L1, NARF, NARS1, NBPF1, NCBP3, NCK2, NCOA2, NCOA3, NCOA5, NCOR1, NDOR1, NDUFA10, NDUFAF7, NECAP2, NEDD8, NEK9, NF1, NFATC1, NFE2L2, NFKBID, NFX1, NHLRC3, NIBAN3, NIN, NIPAL3, NIPBL, NISCH, NLK, NLRC5, NLRP1, NMRK1, NOAZFP, NOP53, NPEPL1, NPM1, NR1D2, NR2C1, NR2C2, NR3C1, NRF1, NRROS, NSD1, NSD3, NSF, NT5C2, NT5DC1, NUB1, NUCKS1, NUDCD3, NUDT21, NUDT3, NUP210, NUP42, NUP43, NUP58, NUP98, OCIAD1, ODF2, OGDH, OPA1, OSGIN2, OXCT1, OXR1, P2RX1, PACS1, PAFAH1B1, PAFAH1B2, PAICS, PAK2, PAN3, PANK2, PARN, PARP14, PARP15, PARP9, PARVG, PASK, PATZ1, PAWR, PAX5, PAXBP1, PBRM1, PBX3, PCBD1, PCED1B, PCF11, PCGF5, PCID2, PCIF1, PCM1, PCMTD1, PCYT1A, PDCD2, PDE6B, PDE8A, PDS5A, PER1, PEX1, PEX13, PEX6, PFKFB2, PGM1, PGM3, PHF10, PHF20, PHF20L1, PHF7, PHIP, PHKB, PHTF2, PHYKPL, PI4K2B, PIAS1, PIAS2, PICALM, PIGB, PIGH, PIGN, PIGX, PIK3AP1, PIP4K2B, PIP5K1B, PKM, PLEKHA1, PLPBP, PLPP5, PML, PMS1, PNISR, PNPLA7, POC5, POLG2, POLR1D, POU2F2, PPA2, PPARD, PPHLN1, PPIE, PPM1B, PPP1CC, PPP1R7, PPP2R2A, PPP2R5C, PPP3CB, PPP3CC, PPP4R3B, PPP6R3, PPWD1, PRAG1, PRDM11, PRDM2, PRKAG2, PRKCE, PRMT2, PRPF40A, PRPS1, PRPSAP1, PRR7, PRRC2C, PSIP1, PSKH1, PSMB1, PSMD14, PSMD5, PSMF1, PSPC1, PTBP2, PTBP3, PTCD3, PTDSS2, PTGR3, PTPN1, PTPN2, PTPRA, PTPRC, PTPRJ, PUS1, PWWP2A, PYM1, RAB10, RAB11FIP1, RAB11FIP3, RAB12, RAB21, RAB22A, RAB2A, RAB2B, RAB30, RAB31, RAB3GAP1, RAB5A, RAB5B, RABEP1, RABEP2, RAD50, RAD51C, RAI1, RALGAPB, RALGPS1, RALGPS2, RALY, RAP1B, RARS2, RASGEF1B, RASGRP2, RASGRP3, RB1, RBBP6, RBCK1, RBM10, RBM33, RBM4, RBMX, RC3H2, RCOR3, RCSD1, REEP3, REV1, REV3L, RFTN1, RFX7, RHBDD1, RHEX, RIC1, RIN3, RIOK2, RIPK1, RIPOR2, RMP64, RNASEH2B, RNF103, RNF114, RNF123, RNF13, RNF135, RNF144B, RNF149, RNF168, RNF220, RNF31, RNF41, RNMT, RPA1, RPAP3, RPL14, RPL15, RPL18, RPL29, RPL31, RPP30, RPS18, RPS20, RPS24, RPS25, RPS29, RPS6KC1, RPS8, RPUSD2, RPUSD3, RSBN1, RSBN1L, RSF1, RSRC2, RTCA, RUBCNL, RUFY1, RUNDC1, RUNX3, RYBP, SACM1L, SAMTOR, SAP30L, SAR1A, SARAF, SART3, SAT1, SCAF11, SCAF4, SCAI, SCAPER, SDAD1, SDHAF4, SEC11A, SEC13, SEC22A, SEC31A, SEC62, SEC63, SECISBP2, SECISBP2L, SEL1L3, SELL, SEMA4D, SENP1, SENP2, SENP5, SENP6, SERF2, SERPINB9, SETBP1, SETDB1, SFT2D1, SGK3, SGMS1, SGPP1, SH2B3, SH2D3C, SHLD2, SHOC2, SIDT1, SIDT2, SIK3, SIMC1, SIN3B, SIPA1L3, SIRT5, SKAP1, SKIC8, SLAIN1, SLC11A2, SLC25A25, SLC25A42, SLC2A11, SLC30A4, SLC30A5, SLC35A2, SLC35B3, SLC39A1, SLC39A10, SLC39A3, SLC43A2, SLC6A16, SLC9D1, SLF2, SMAD2, SMAD4, SMAD5, SMAP1, SMAP2, SMARCA2, SMC3, SMC5, SMCHD1, SMIM14, SND1, SNRNP35, SNRPA1, SNX19, SNX5, SOD1, SOS1, SOS2, SP100, SP110, SP140, SP3, SPECC1L, SPG7, SPIB, SPIDR, SPPL2B, SPPL3, SPRING1, SPTBN1, SPTLC1, SRCAP, SREK1, SRGAP2, SRP54, SRPK2, SRSF10, SRSF5, SSBP1, SSH2, SSU72, ST3GAL5, ST6GAL1, ST8SIA4, STAG1, STAMBPL1, STARD5, STARD7, STAT1, STK38, STK4, STMN1, STMP1, STT3B, STX12, STX4, STX5, STX7, SUMF2, SUN1, SUSD3, SYK, SYNCRIP, SYNE3, SYNRG, TACC1, TADA2A, TAF11, TAF4, TAF8, TAGAP, TAMM41, TANGO2, TANK, TAOK2, TAOK3, TAP2, TARDBP, TARS3, TASOR, TASOR2, TATDN3, TBC1D1, TBC1D14, TBC1D22A, TBC1D22B, TBC1D23, TBCA, TBCEL, TBCK, TBK1, TBL1XR1, TBP, TCEA2, TCERG1, TCF25, TCFL5, TCTN1, TDP2, TENT2, TERF2, TET2, TFDP1, TFEB, TGFBR2, THAP2, THRA, THRAP3, THUMPD3, TIA1, TIMM17A, TIMM9, TIPRL, TKT, TLE4, TLN1, TM2D1, TMBIM4, TMC6, TMCC1, TMED4, TMED8, TMEM131, TMEM156, TMEM165, TMEM260, TMEM41B, TMPO, TMTC4, TNFRSF10B, TNIP1, TNKS, TNKS2, TNRC18, TNRC6A, TNRC6B, TOM1L2, TOR1AIP2, TP53, TRAF3IP3, TRAK1, TRAK2, TRANK1, TRAP1, TRAPPC10, TRAPPC13, TRAPPC6B, TRAPPC9, TRIM37, TRIM4, TRIM44, TRIOBP, TRIP11, TRIP4, TRMT13, TSC1, TSPAN3, TTC1, TTC17, TTC21B, TTF2, TTLL3, TUBA1A, TUBGCP3, TULP3, TUT4, TUT7, TXNDC12, TYW5, U2AF1, UBAC2, UBAP2L, UBE2G2, UBE2H, UBE2K, UBE2V1, UBFD1, UBN2, UBR1, UBR2, UBR3, UBR5, UBXN2B, UFL1, UFSP2, UGCG, UHRF2, UIMC1, UPF3A, UQCC1, UQCRB, URGCP, URI1, USP10, USP11, USP12, USP19, USP24, USP25, USP33, USP34, USP4, USP45, USP47, USP48, USP8, UTRN, VAMP4, VDAC2, VIRMA, VPS13A, VPS36, VPS45, VPS54, VRK2, VRK3, VTI1A, WAC, WASHC3, WDFY4, WDR27, WDR33, WDR35, WDR48, WDR70, WDR76, WDR89, WDTC1, WIPF1, WIPF2, WNK1, WRNIP1, WTAP, WWC3, XPC, XTBD1, YAF2, YARS1, YEATS2, YEATS4, YJU2, YTHDC1, YWHAH, YWHAZ, ZBP1, ZBTB11, ZBTB20, ZBTB21, ZC3HAV1, ZCCHC10, ZCCHC7, ZFP36L1, ZFPL1, ZKSCAN1, ZMYM2, ZMYM3, ZMYM5, ZMYND11, ZNF107, ZNF160, ZNF169, ZNF202, ZNF212, ZNF226, ZNF23, ZNF251, ZNF253, ZNF263, ZNF264, ZNF28, ZNF280D, ZNF331, ZNF337, ZNF397, ZNF398, ZNF414, ZNF430, ZNF451, ZNF493, ZNF506, ZNF585A, ZNF626, ZNF655, ZNF665, ZNF675, ZNF700, ZNF737, ZNF75A, ZNF761, ZNF821, ZNF83, ZNF836, ZNF844, ZNF862, ZNF875, ZNF880, ZRSR2, ZXDC, ZZZ3
